Paper: PMC8406691
Source: Rummagene, which extracts columns of genes from supplementary tables. Genes are given as human symbols even where the study used another organism, and not in the table's order.

Column: fonc-11-723137.nxml--E2F_with_upregulated_expression
Caption: Subsequent studies found that this feedback relationship plays a pivotal role in CSCs ( **Table 1**)  Roles of E2F-related miRNAs in regulation of cancer stem cellsSuppressionE2F1StemnessE2F2E2F3E2F6E2F7
Genes (5): E2F3 E2F6 E2F1 E2F7 E2F2
